Gene lists read by software from the paper's tables and supplementary files (Rummagene). Names were converted to human gene symbols, whatever the organism studied; row order is not kept.

Genes (1303): ERI1 LTV1 FEN1 CMAS DDX3Y AHNAK2 MCM2 ANXA3 PRDX5 RPS3A RBM7 HADHA PDS5B SLC25A5 DLD ACTR2 NDUFB10 ACTB MRPS17 SIGMAR1 MRPL38 PPIB C1orf35 UCK2 RRP1 FBL SLC2A1 PLRG1 MYL6B MRPS16 SSRP1 RPL8 EEF1G STRBP KARS1 COL18A1 ECPAS ALDOC MKI67 CHD1 GSPT1 DHX15 TRIP12 TOE1 TNPO1 TOP2B SDHA RPS16 GNL2 GNB1 GDI2 RPL31 RPS19 DLST EBP PRPF4 RBM15 COTL1 CACYBP GRSF1 DHCR7 SNRPB2 PAK1IP1 FASN HSPA8 DNAJA3 RDX PDIA4 NARS1 EMD EIF2S1 TRA2B BZW2 SLC25A13 NCAPG2 SLC30A7 GLRX3 CDC73 JUP TTN FLNB PTRH1 PRDX6 SRP68 DDX18 SART1 PSMA4 SFXN3 GPATCH4 MYDGF TRAP1 KPRP LDHA SPATS2 GTPBP4 PGK1 PSMA6 ENO1 HSD17B12 KTN1 RBM27 POLRMT TOP1MT RERE TMED10 NFXL1 EIF2S2 RPL21 ERBIN YTHDF3 KIFC1 ABT1 THAP11 TRMT10C GPD2 CERS2 LARS1 RPL13A ASCC3 MSH6 DCAF13 EEF1E1 ACAT1 EIF4G2 TES RANGAP1 ANXA4 DDX54 TPX2 HELZ CAPZB RFC4 APP SF3A3 RAB13 MRPS9 BZW1 EEF2 NPM1 PRKDC MRTO4 TMOD3 TMX1 PAICS TXNRD1 PRPF8 ADPRHL1 EIF6 EXOSC8 PLS3 S100A9 FDFT1 RHEB KDELR2 CPT1A DBR1 RPS25 LTF RPL7A PGAM5 FXR1 KDELR1 PRMT1 ANXA1 CYC1 SLC7A5 GAPDH ELAVL1 HADHB WDR43 IPO5 LMO7 HP1BP3 DDX56 NGEF DDX3X SF3B3 ARPC3 RPS18 KIAA0586 CCDC137 PRRC2A UQCRC1 CANX CDC37 SPAG5 S100A10 UHRF1 HNRNPDL FLNA DNAJB12 NOLC1 HNRNPLL RPS27 NOB1 SFPQ FTSJ3 GMPS MPRIP TOR1AIP1 ARHGDIA PPP1CA EIF3B IK POP1 ITGB1 SNRPD2 EXOSC3 GBF1 EIF4E H1-5 MYH10 RAB10 IGF2BP2 CKB PRKAR1A PFN1 CCT2 UGDH PBXIP1 EIF3E ORC5 CTTN AIMP1 RPL7 MTCL1 MRPS22 ASPH PATL1 VCL CSNK2A2 MCM3 DDX28 SYNE1 RAN EIF2A CCT5 IKBIP HSPE1 TMEM41A MBNL1 C1QBP WDR26 MRPL21 TRIM56 QPCTL TUBB4B PPP6R3 TRIM21 UPF1 PHF6 GIPC1 CDC20 NUDT21 BAG2 RPS10 ZYX RCN2 NEMF ABCF2 HNRNPUL1 HMGCS1 PUF60 HNRNPAB TLN1 FNDC3B RAB14 DEK SEC61A1 IPO7 CMTR1 COPB2 EXOSC10 ATP1B3 PSMC4 PRPF19 RTRAF TSLIG3A PTGES3 NOP58 EFHD2 NUMA1 EMG1 PGAM1 DYNC1H1 PSMA2 TAF15 PPA1 HNRNPU DNAJB4 ITGA3 PDCD6IP CAPZA2 MPHOSPH10 GSTK1 MYOF POLR2B PYCR1 EXOSC2 SQOR APOBEC3C NME1 MRPL3 DHCR24 ERCC2 TUFM GOLT1B ACLY MOV10 RANBP1 MRPS27 PABPC4 SEC62 MYO1B GNL3L STT3A RPL27A RPS14 LASP1 METAP2 GTF3C2 HDGF VRK2 ZNFX1 PFKP TUBB3 RTCB TRMT1L VAPA RAPH1 RAB34 NCAPD2 BRIX1 MRPS28 SCFD1 SF3B2 CALU NPEPPS CTNND1 DDX24 OSTC LYAR OPTN LIMA1 WBP11 SLIRP SKP1 PSMA5 COX6C ASNS NAP1L1 PEBP1 EIF5B PRKCSH GFPT1 PARP1 FMR1 YWHAH SUPT16H TRA2A PLEC CLCN7 CNBP ACACB ACIN1 PSMD12 MDC1 ELOB DERL1 FLNC EIF3I CSNK2B ATAD3B RIPOR1 SND1 ATP1B1 ZC3H18 ZC3H15 CSRP1 NCLN NOP53 YBX1 NUSAP1 ESYT2 MIF EIF3A GANAB PAWR MAP4 FABP5 ILF2 IMPDH2 CHD1L MYO6 ADRM1 SNRPC PRDX1 FLII SMC3 C11orf98 ZNF24 GCLM HACD3 PSMD14 DDX21 NCAPG COPA LARP1 AIMP2 RPL4 UTP18 ELP1 CHERP TOPAZ1 DIMT1 FUBP1 LETM1 ANP32E G3BP1 SRRM1 PSIP1 NPLOC4 HLA-B PSMD13 XPO5 PDLIM7 CAVIN2 KRI1 FARSB EIF3G MTREX BUB3 SF3B1 RNPS1 NFX1 CLPTM1L MEMO1 ZC3H7A DPYSL2 TOP1 EBNA1BP2 HNRNPH2 YWHAE TJP1 GSTP1 SGPL1 LAP3 PXN RNPEP NUDC FAF2 EHD2 SRP9 SPTBN4 TCP1 PSMD7 SORD DNAJC21 ZC3H4 EIF4B ACADVL SLC35B2 HDGFL2 RPL10 TFB1M FAM91A1 DCD TRIM25 CCNK NIP7 NDUFA9 RRP1B SMC2 FDPS U2AF1 TXNDC5 SRP72 RPS7 MRPS25 RRP12 DNAJA2 PSMD5 LTA4H DSG2 POLR2A MATR3 ABCF1 IPO9 USP5 DIS3 CCT6A VDAC1 PSMB3 TSR1 MTPAP DNMT1 CHD8 RPS24 STOML2 YTHDC2 UGGT1 MGST3 MCM7 SRSF3 RPS11 DRG1 ACSL3 ZNF622 PSMA3 MRPS5 TRAM1 STRN3 TGM2 EPHX1 SLC25A3 FOCAD AURKA EZR RAB7A PIGR PKM PTBP1 NOL6 CHLSN POLDIP3 COL1A1 HDLBP CPSF6 ARL6IP4 CSDE1 CAPRIN2 NT5E HSP90B1 PITPNC1 CAPN1 SRPK2 HNRNPH1 SPTBN1 RPUSD4 RPS15A LDHB MGST1 COMT EXOSC7 GPC1 TJP2 MRPL44 MRPS18B MCM4 RPL10A RBM14 PNO1 PCNA PGD ERH ALDOA MTOR EXOC2 RNH1 SRPK1 DDX31 PARP2 MICAL3 NIPSNAP1 STAT1 GLO1 IDH3B LIMCH1 MPDU1 PSPC1 GPRC5A ACTG1 NONO PHGDH HAT1 RPLP2 NCAPD3 PPIA SCAPER USP10 NCKAP1 THRAP3 PSMA1 RNF5 RPS29 EIF5 CAV1 AURKB ATXN2L SF1 LPP ERP29 SLC25A6 EIF3M PCBP1 HNRNPL ATP5PB RTN3 SPECC1L MYO1C ZNF787 CORO1C TMEM97 KLHDC10 EEF1D DNAJB1 ACTR3 HECTD1 TXN SLC25A24 RPL28 DHX30 HEXIM1 RPL23 VPS35 ALKBH5 SLC35F6 P4HB HNRNPF ZGPAT PSAT1 MYBBP1A SLC25A1 KIF2A UNC45A GTF2H1 RACGAP1 FAR1 RBBP4 SF3B6 ATP5F1C OSBPL3 ATXN2 CAP1 RPL24 PSMC1 RBBP7 HYOU1 PDLIM5 RPL29 EWSR1 ACTN1 LRRFIP2 TMEM245 KHDRBS1 FGF2 IARS1 RPL19 ACTN4 LYZ SSBP1 CYB5R3 SRBD1 RPL38 SRSF6 PDIA6 PNP ERLIN1 HNRNPD DHX57 RPL32 NOP2 ALYREF FH PRPF40A SQSTM1 HSPA9 PARK7 HSD17B11 APEX1 RAVER1 ERCC3 ANXA6 EIF2B4 UTP20 ERAL1 GRWD1 EFTUD2 FNBP4 LBR PABPN1 RPS23 CAPRIN1 LUC7L3 PURB SRP14 EIF3L ZNF207 NOC2L SFXN1 ANLN PTPN1 HSPA5 PKP3 MOGS RPL35A RBMS2 TMEM214 MYH9 RACK1 IGHMBP2 TUBB6 RFC3 HNRNPC KIF23 MAP2K3 SERPINH1 DAXX GNAI2 DNAJC9 STAU1 PTCD3 SLC16A3 DNAJA1 TECR MRPL11 GALNT2 TRAF2 SRP54 UBAP2L PDIA3 SF3B4 SERBP1 NDUFS2 CACTIN ANXA5 EIF2AK2 KRR1 MRPL39 SCD TIMM44 ZCCHC9 TNNI3K EPHA2 AP3S1 HSPD1 G6PD ZFR SSR4 RPL11 ARL1 ANXA7 HNRNPA3 DDX49 IMMT MTHFD2 STAT3 H4C1 SRSF2 ARPC2 TRMT2A VKORC1L1 DHX36 UBA1 ATP1A1 MTA2 SPTAN1 SNRPD1 COXFA4 LACTB TERF2IP ANP32B HSPA4 CAPN2 TBL2 COPB1 RPL12 ARL6IP5 CAND1 PSMG1 YME1L1 PSMD3 PSMC5 PEPD SHMT2 PPP1R10 LARP1B HS2ST1 CKAP4 DDX6 LSM14A ETFA BYSL TOP2A AGK ATP5MF EXOSC5 IQGAP1 RBM28 MAGED2 RPS6 ZNF593 RPN1 MT-ATP6 EIF4A3 ATAD3A PYGL YTHDF2 IGF2BP3 DLAT PRKCI AHCY NUCLEOLIN RPL36AL VKORC1 RBM17 MRPS2 ATP2A2 VARS1 TUBA4A RAI14 PPP2R1A EIF4G1 SRSF1 KPNA2 VAT1 DDX1 ZCCHC3 SNX8 HLA-A KPNA4 POLR1C TAGLN2 TPM1 ZW10 DKC1 DARS1 HSP90AA1 ATOH1 GTF3C1 XRCC5 PPL DDX52 DST NAMPT DDX41 TP53 KRT2 HDAC2 ATIC PRDX3 CCN1 PSMC6 MRPS35 MYL6 LONP1 MRPS34 DAP3 MYL9 SF3A2 TSPYL1 GLIS3 RPL5 OTUD4 SRSF9 SMARCA5 DPM1 RPL34 B3GAT3 PA2G4 SSB TUBA1C RPL37A DZIP3 YTHDC1 MRPS23 FARSA OPA1 NUP93 CS TMCO1 BTRC UTP4 MYO5A PPP1R12A RPL3 SLC39A7 GOLGB1 MARK2 ATL3 BMS1 RPS8 LARP4B RPL18 ATP5F1A PSMB1 AP1G1 PNN CFL2 PHB1 KRT18 DUT AHSA1 RPN2 MRM1 CFL1 AHNAK PSMD11 RPS2 SART3 SEC24C ACTR1A CALR SPTLC1 PLOD2 RCN1 ADSS2 LUC7L USP22 CNOT1 SLTM PTPRB CCDC102A IGLL5 IARS2 RPLP1 RPL35 RUVBL1 CAPZA1 WDR11 WDR1 MCM5 PRNP TUBB8 DDX5 PNPLA6 GEMIN5 YBX3 MAP7D3 PSMB2 CLASP1 RPL6 EXOSC4 PHAX RPL13 NDUFS1 U2SURP CSE1L ZCCHC8 RPL22 RPS4X XRN1 MBOAT7 LAMB3 RPS28 SNRNP70 DDX47 PAIP1 TIMM50 MRPS12 TPM4 CTPS1 RPS17 FUS LRPPRC TMPO FAU STIP1 KAT7 FMNL2 AARS1 IFIT5 TARS1 COL1A2 GTF3C3 RPS15 NUFIP2 PSMD4 STAU2 SFN BTF3 IPO4 TFB2M PHB2 CCT8 VANGL1 RPS5 HMGB1 LIG3 RPSA RPL23A NSUN5 DHX9 RPL18A CASC3 NCSTN PSMB6 RPL36 XPO1 MYO5C RPL7L1 PTCD1 PDCD11 CDK7 FADS2 PCF11 TPM3 PTDSS1 CDK1 SRSF5 ELOA GPI HELLS USP7 FHL1 NDUFB5 B3GALT6 CGGBP1 SLC1A5 SLC39A14 NQO1 HNRNPM TMEM109 GTF3C5 PSMB5 PRPF6 ARL6IP1 FAM120A ESYT1 LMNA HNRNPUL2 XRN2 RFC5 NMD3 RPS13 TKT CDC5L OSER1 TRIP13 CEP170 GSR MAT2A GTF3C4 GOT2 BCLAF1 PFKL SRRM2 MSMO1 SNRNP200 NOC4L SMTN CPSF7 ARPC4 LUC7L2 RPS9 VIM AP3D1 RPS20 SLC25A10 PSMA7 CCT7 RPL27 UTP14A PRORP MSI2 OAT ECT2 FXR2 GTF2H4 NCBP1 GNL3 UBA2 CCDC86 RBM25 AAR2 DNM2 PEX11B MRPL15 WARS1 SNW1 SMC4 EPRS1 SF3A1 HNRNPA0 NAT10 RARS1 TMF1 NOL11 RPL14 BAZ1A GTF2H3 ABCE1 AP1M1 MGAT2 CRKL MYO1D FASTKD4 POLR2C DDX17 UTS2 PSMC3 KPNB1 RPL9 PCBP2 UQCRC2 RPL30 EEF1A2 GTF2I SPATS2L SOD1 AP2B1 SHROOM3 PRDX4 VASP RIOK2 CDC42BPG DSP LRRC59 PDS5A PSMD2 MTDH PPP1CB MCM6 PSMC2 NSUN2 CBR1 AKR1B1 RER1 ATP5MG LSG1 GATAD2A ATP5F1B H1-2 AP3B1 FSCN1 XPO7 LOXL2 GNAI3 G3BP2 PRRC2C NUP153 TUBB GART MDH1 AGO2 GOLIM4 DDX50 IFRD2 ADAR EEF1B2 DDOST SRSF11 PURA H1-10 SNRPA1 EIF3D RUVBL2 HNRNPA2B1 RASAL2 CDC42 SURF4 SCAMP3 RFC1 ARCN1 PES1 VDAC2 ILF3 UCHL1 DNAAF5 ECH1 RPS3 PRKRA CAD RPA1 YWHAG WDR77 LPCAT1 ARPC1B BOP1 MDH2 NMT1 NUP155 POLR1E STRAP EIF3F RCC2 ZC3HAV1 PWP1 REPIN1 CKAP5 TRIM23 HELZ2 AFG3L2 ARF4 GLS DSG1 AIFM1 CDK13 ATP6V1A TARDBP CNP CCT3 ADD1 EXOSC9 SNRPA TARS2 HNRNPK DDB1 SDAD1 CTNNA1 YWHAZ RPL17 PRMT5 MRPS31 SEC22B TWF1 YWHAB LETMD1 ARHGEF2 GCN1 MYH14 STT3B HNRNPR SNRPD3 LSM12 SYNCRIP DDX23 EXOSC1 CDKN2A SPOUT1 RPL22L1 FKBP4 FKBP8 DDX46 ACTL6A NOP14 IQGAP3 TRIM28 TUBA1B PPP6C MRPL48 SLC3A2 ATP5PO GEMIN4 TALDO1 HLTF MYO1E VDAC3 XPOT SUB1 MRPL4 TUBB4A RPS12 CLTC EXOSC6 TMEM33 NFIC UBTF GAR1 CAVIN1 RPL15 TUT7 RRP7A MSN EIF4A1 RTN4 MTHFD1 LARP4 LRRFIP1 TPI1 SDCBP SRSF7 TSLIG3B POLR2H HSP90AB1 EHD1 U2AF2 CLIC1 MVP RFC2 KHSRP DDX55 PSMD1 PRSS3 RSL1D1 MRPS7 NOP56 DECR1 SLC25A11 BCCIP EHD4 NACA RPS4Y1 PRMT3 LGALS1 VCP MACF1 MAPRE1 DCTN1 XRCC6 CTCF NCEH1 NDUFS7 KPNA3 PRPF3 MFF RBM39 HSPB1 NDUFS5 CCT4 YWHAQ TFRC DHX37
Column: mmc4.xlsx-DU_145-Unnamed_3

Genes (1618): CPNE3 CCT8 ANXA7 SSR4 SDF4 HK2 RPS2 YWHAQ DNAJC10 CAV1 MTAP HSD17B10 USP5 EIF4A3 HSPA4 BRIX1 HDAC2 CTPS1 SLC25A22 SERPINH1 SLC7A5 TMEM63A ZYX OSER1 LMAN1 ACAT1 NSFL1C ATP2A2 CPT1A MAP1B SGPL1 ITGB4 TSLIG3B CNOT12 NIFK STRAP NOSIP POLR2A PHGDH RFC3 PSMD11 CACTIN FERMT2 RPL14 ERAL1 GSTM3 GNPNAT1 MYO6 VDAC2 TPM1 KIF5B SART1 FRMD6 EHD1 RPL10 NOB1 LETM1 ACACA COPA NOC4L EEF2 GOLIM4 SUPT16H PPP1R10 ECI2 SEC16A XRN1 HNRNPA2B1 MRPS12 DRG1 H1-2 MCM7 NOP58 PSMC4 RAB35 MACF1 EEA1 DHX36 EXOSC3 PSMB4 TPI1 NUMA1 NAMPT MRPS27 LARS1 PAFAH1B2 CAPNS1 RTN4 CALU ENO1 ELAVL1 PYGB DDX50 TXNL1 HIGD1A HACD3 COTL1 HNRNPM ETF1 RRAS EIF2B3 EHD4 RPS20 TOMM34 SEC24C MRPL3 NOL9 SLC25A1 ATP6V1B2 HNRNPU VAPB HADHB HMGB1 CNOT1 PSMD14 DBN1 PDS5A KPNB1 PKM ATP1A1 POLD1 TYMS CYB5R3 FAM91A1 ALKBH5 SPATS2L RPL35A LARP1 SCUBE3 YBX3 RNF149 AGK SUCLG1 GBE1 FLNB FASTKD5 C1QBP GRSF1 ERCC6 ACOX1 DDX55 MRPS23 JUP BCLAF1 B3GALT6 MIF HSD17B4 GSTO1 CCDC6 SEMA7A NCBP2AS2 RBM19 RPS13 SRSF6 G6PD SSRP1 RP2 ZCCHC3 PRDX5 NMT1 RPS18 ADSS2 TKT CANX YWHAG BOP1 FOCAD CSRP1 PACSIN3 PRORP TUBB CHORDC1 PTPN1 COPB1 DTYMK UGDH POLR1B BZW2 PSMB7 SRSF7 MRI1 KPNA4 ARHGDIA PSMA6 WDR26 PSME3 DERL1 METAP2 MPRIP GNB2 RBMS2 NUDT5 SKIC2 ANXA6 OTUD4 TFG RBM25 HNRNPUL2 B2M ZC3H15 KHSRP GNA11 PSMD10 C11orf98 PPP6C NSF VAT1 RAB21 ERGIC1 ARF6 MRPL21 LSM12 QRICH1 SLC25A11 RPS9 EPHA2 RACK1 PLEKHS1 SLC25A10 LAS1L KRTCAP2 IDH2 LAP3 ACTR1A TRIM56 SFN CAPRIN1 PPM1G LUC7L3 SYMPK FMR1 AFG3L2 MRPS35 TARS1 RNF114 PTBP1 EIF3L KDELR3 XRCC5 RIC8A RPS21 TRIM25 PSMC2 SURF4 DBR1 OCIAD2 EXOSC10 PAM16 LRRC47 MAP2K3 FABP5 PRPF8 CHMP2A VDAC1 RANBP1 NMD3 CRIPT RPSA PSMB2 NDUFB9 DNMT1 NAP1L1 ILF2 EXOC2 RPN1 MARK2 SEC23A PURA SLC38A2 YTHDF1 U2AF2 CDC37 MRPL11 ANXA11 GRWD1 PPP2R5E PRPF6 TIMM50 USP10 FKBP3 GTF2H4 TBCD TBC1D5 PEBP1 MTCL2 UBA1 NT5E AFG2B HSPH1 PRKRA FHL1 PSMB5 NCEH1 NCAPD3 ATP5MF POLDIP3 HNRNPDL JMJD6 NUFIP2 SPTLC1 TMEM43 ADH5 SYNCRIP DNAJA2 RAB7A EIF2S2 RFC5 PRNP NDUFS5 CCAR2 COPB2 G3BP2 GTF3C5 SRSF1 ERO1A HSPBP1 SFPQ DNAJC13 CDC42 OAT FKBP1A PSMD13 LONP1 SKP1 ALDH7A1 RBBP7 ETFA SF3B4 EMD RPS27 AGO2 SORD ESYT1 CCNT1 TSN GET3 IARS2 DPYSL2 METTL13 FLII PABPN1 RAB18 DDOST TMX2 XRN2 TUBA4A NUSAP1 CAMSAP2 TNS3 MRPL44 MRPS18B PHLDA1 HUWE1 UBE2M UQCRC2 HMGB2 RPL22 DSTN IGF2BP3 UQCRC1 COPE GPS1 NRP1 RPL19 HAS3 RPL37A CHLSN RBM33 U2SURP RPL27 ZNF207 POLRMT SF3A3 CALR DNAJA1 DEK MFGE8 SLC25A5 LARP7 PSME1 CSDE1 TUBB4B TMEM214 AIMP2 MCM3 ASPH MRPL47 MRPS7 VIM RER1 MSH2 EIF2A ARPC4 YWHAE PRKCSH PFKM SERPINE1 RPL30 RPL36 MRPS5 ZRANB2 MDH1 P4HB PA2G4 PRKDC BCCIP ATAD3B PSMG1 FGFBP1 DPP9 ACSL4 MAPRE1 TPM3 DYNC1I2 PAICS KIF4A FH PSMD6 PRPF31 CCDC124 LDLR PAK1IP1 IK COX6C YKT6 TLN2 TUBA1C DNAJB1 MRPS6 GLO1 SRRM1 EIF3E EBP PSMA7 CKAP4 UBR4 SNX18 POP1 PIGT AIFM1 CYC1 MAD2L1 PLAU RPS8 DDX42 RPL9 LSG1 CALCOCO2 SACM1L ABCD3 LANCL1 CPSF6 APMAP GDI1 SHROOM3 WDR11 HSPA2 TMEM41A PTRH2 DNAH5 MRPS17 C1orf35 TFB2M TCOF1 PPP4R1 DCAF13 MRPS24 CCT6A SRP68 BANF1 MYL6 HNRNPL RSL1D1 RPS11 IFRD2 MRPL38 HDLBP TXNRD1 ZNF593 TFPI2 GPI GTF2H3 SMC4 NDFIP1 MAGED2 HNRNPR ATP5F1C ZFP91 ELOA DHX30 PSAT1 MLEC CYB5B GSPT1 MKI67 TUFM RPL32 GTF2F1 GDI2 UBA6 PDHA1 APRT MYO1C ARHGEF2 CNDP2 RPS24 ATP1B3 PPP1CC CCDC86 PTPN2 MGST3 HNRNPA3 MBOAT7 RNH1 TTN PEPD IARS1 PSMB1 PRPF4 ARL6IP4 PTCD3 RPL15 NCBP2 UBA2 TECR RAB3D NEDD4L HSPA8 CYP51A1 DHCR7 CHD1 ISOC1 PTGES2 DLAT NPEPPS BTBD3 FTSJ3 PTRH1 MYO5A SPECC1L RPLP1 MPV17L2 NFIX PUF60 P4HA1 STT3B ESYT2 SOD2 TACO1 ANPEP EWSR1 DDX49 COLGALT1 SLC5A3 UCK2 DDX41 MCM4 NAP1L4 EIF3F PEX11B GOLGB1 MYOF TARS2 TIMM44 RPL23 DIAPH1 CISD2 CYFIP1 HNRNPF BMS1 COPG1 CBX3 UPF1 PRKAR1A PTPN11 MYO1B EIF4G2 LIMA1 PPIA GMPS EXOSC2 RPS19 NUMB CAND1 IDH1 TGM2 RPL5 YTHDF2 LRP10 ZCCHC9 SART3 EIF3A PARG TRIM21 ACTL6A TMEM97 GART NASP MLPH TUT7 ANXA3 CIAO1 SRBD1 MEPCE SNRPD1 H1-10 TLN1 PCDHGC5 PARP1 RAI14 CNBP CAMK2D RTN3 DCAKD KARS1 SPTLC2 TUBB4A PPP2R1A MICAL2 TRAP1 CSNK2B RPS7 G3BP1 AKAP8L ELP1 PRMT3 VARS1 PHB2 RAB34 SNRNP200 ADK HPRT1 RPL12 TRIP12 SRPK2 API5 NOP56 MSH6 RPS5 TUBB3 DHX15 EIF2B4 HLA-C TMX1 UBTF PDLIM5 RRP1B ACTR3 ABCE1 RNPS1 VPS4B ACOT7 SULF2 PSMD5 LOXL2 PRKACA CAD GCN1 RPS12 MSN TXNDC5 GTF2H1 RPS6 CEP170 PRRC2A ICAM1 RECQL4 MRPL48 GPATCH4 RPL37 SCAMP3 PSMC1 CFL1 MEMO1 PFKP SHMT2 ITGA3 SPTAN1 CSRP2 DDX23 DARS1 ATP5PO TUBGCP4 MTA2 RHOG CMBL PNO1 LSM14A PRKAR2A PTPN23 TES DYNC1H1 ITGB1 FEN1 TUBB2A YARS1 VTI1B DDX18 NQO1 RUVBL1 CRIP2 MRPS9 DAP3 CDC5L NCBP1 YIF1A PLOD2 CARM1 AARS1 NAXE SLC35F6 ALDOA KDELR1 YWHAH FAR1 GNL3 PCBP1 TSPYL5 LGALS1 KTN1 HNRNPD CTNNB1 IGHMBP2 SSBP1 PSMC5 PRSS3 RAB14 SRRT DDX39A SFXN1 XPO1 DPAGT1 POMGNT2 MCM6 HELZ2 RAB13 OAS3 PRMT1 PGLS RDH11 DIS3 ATP5MG TOP2B ZNF281 EIF2AK2 MAP3K20 DDX6 HDGFL2 ESD MTDH UTP18 SMARCA5 BAG6 BAZ1A EDF1 AKAP12 RPL4 TMOD3 ITGA6 DDX46 RIN1 IPO9 PRPF19 PRR11 UTS2 STAT1 ABCF1 LDHB FARSB PDLIM1 WDR77 SNW1 PSMD2 SF3A1 SMARCC2 ELOB GIPC2 EIF6 STXBP2 HS2ST1 RRM1 MRPS22 SLC25A4 PDXK PABPC4 FADS2 ALDH18A1 ACTR2 YWHAZ RIPOR1 RUVBL2 ACLY ECHS1 NUCLEOLIN BUB3 FLOT1 CDCP1 U2AF1 HAT1 DUT CASC3 SEC23B TMEM109 MDH2 MTCL1 DHCR24 TNPO3 RTCB UBAP2L PURB NUP153 CDKN2A ALG3 PES1 SAR1A AHNAK2 GSS EXOSC4 GFPT1 PRDX2 TMED10 AIMP1 SRRM2 WDR1 TRA2B VCL RPL6 STMN1 FKBP4 AP2A1 SF3B3 PDIA4 MTHFD2 RPL24 RAB1A MRPL46 IPO4 CPSF7 PSMD1 NIBAN2 XPO7 CERS2 RPL26L1 B3GAT3 COPS3 MT-ATP6 HARS1 TAF15 POLR2H AP2S1 RSBN1L RPS16 NKRF MOV10 PSMC6 PRDX3 OSBPL8 CYCS LRRC59 KHDRBS1 GLRX3 GNPDA1 SLC39A7 PCBP3 ZNF598 EXD2 TRIP13 LSM14B ALDH1A3 PDCD6 IMPDH2 UNC45A ATXN2 RPN2 DDX54 ALCAM SEC61A1 WARS1 SRPRB NUDT21 RPLP2 ABCB7 LSS SEC11A PPP1R12A MRPL14 SKIC8 TOP2A RPS3A GTF3C4 ZNFX1 MPDU1 DDX17 EEF1A2 PWP1 EGFR NARS1 EXOSC7 PRKCI RACGAP1 ACBD3 HERC2 EIF3B NAA15 ROCK2 SNAPC1 SND1 PSPC1 CAT SRSF5 ZC2HC1A FAM120A EIF5 BAG3 RAB10 PPAN GLS TRAM1 GEMIN5 IGLL5 ATOH1 NCAPH TPT1 NHP2 VPS26A EPRS1 ITCH RRBP1 DDX1 APP SMN1 HNRNPH3 LUC7L2 RBBP4 NLRP1 AGPS RPS14 GATAD2A DNAAF5 C8orf33 EXOC1 ATXN2L CTNND1 SLC25A13 SCFD1 RCN2 RPL36AL TALDO1 GNAI2 GAR1 NANS CAPN1 RBM7 THOC2 MCM5 LIG3 SNRPC PGM3 DNAJA3 APEH DTX3L EIF4B KRR1 HSPA9 SMC2 PSMA2 ACO2 HYOU1 CCT4 RERE BCAP31 PFN1 FSCN1 ZW10 SYPL1 CDK9 NPM1 IMPA1 USP39 PHAX ACTB HSPD1 SNRPD3 MRPS28 ARF4 RPL10A EIF4E CCDC9B ZNRD2 RRAS2 BTRC OTUB1 TUBB8 PGD RPS23 APOBEC3C RBM39 TWF1 ARL6IP1 MOGS COIL CORO1B SPOUT1 PLPP3 SLC39A14 PDIA3 FUBP1 RAVER1 TRIM28 ALYREF SLC25A6 TMED9 LYAR NHERF1 BYSL RFC2 SF3B2 ALDOC PSMD7 SPATS2 NCAPG ATL3 UFL1 SLTM XPO5 MBNL1 CRBN IGF2BP2 GNL3L USP14 PGM1 ACTG1 CCT2 FARSA ZNF622 GSPT2 MRPL23 DHRS7 ALDH9A1 EPB41L3 TMPO RPL3 EXOSC9 EIF3I SLC16A3 RPA1 RBM14 SQOR TRA2A CCT7 RPS4X AP2M1 SNX6 RFC1 ADRM1 GOT1 CLCN7 RNF213 MRPS10 ILF3 RRP15 PSMD8 CDK13 SRP9 STRBP MYH11 PSMD3 SNRPA POLR1A LETMD1 BTF3 GIPC1 PSMB6 CCDC137 KEAP1 ARHGAP1 RPS10 SLC30A7 CCDC47 EBNA1BP2 MRPS2 PRKACB FAF2 NOP2 RPS17 AURKA KIAA0586 DIMT1 S100A8 DAXX CSTB SQSTM1 RPL27A SNRPD2 FXR1 EXOSC6 CORO1C FLNA HDGF YTHDC2 RPL7 TSLIG3A NME1 PRRC2C STAU1 SLX9 SEC22B WDHD1 PDCD6IP RCC2 ACTN4 ABCF2 TSR1 ERP29 SUCLA2 ACOT9 PLS3 SBDS ARCN1 RCN1 POLR1G GLIS3 PPIB PPA1 FXR2 EIF4G1 HNRNPAB HMGA1 VPS35 MAGED1 RANGAP1 HLTF FAM120C CAPN2 CUL3 PSMA4 ESF1 TMCO1 COL1A2 GTF3C3 TARDBP MALRD1 RPRD1B MAT2A FUT8 RPL28 EIF2B5 BUD31 CAPZB HMGCS1 XPOT PSMC3 HNRNPH1 CPNE1 CDC20 UBE2L3 HSPB1 CHD4 PDHB WDR82 HNRNPA0 ASCC3 SERBP1 PNPLA6 AP3D1 MRPL4 ARL1 AP2B1 MTHFD1 GTF2I TNPO2 TMEM33 PYGL CD59 PLRG1 CS TBL2 ERGIC2 DDX27 KRT18 GSDMD PRMT5 EEF1E1 DCTN1 RNMT AP3M1 GRB2 KLHDC10 CHCHD1 CSE1L ZNF317 SMURF1 DPP3 EIF5B TK1 BLVRA PDLIM7 YES1 TFAM CCN1 UBE2O RALY ACADVL ANXA5 MRPS16 FNBP4 PCBP2 CIRBP DDB1 OLA1 CDK1 DCTN2 EIF3D SNRPA1 ACTN1 ACSL3 ECT2 WASHC4 DHX37 PNP FRG1 HNRNPK TM9SF4 GOT2 RBM27 WDR12 RPL13A TPX2 DCAF7 AP3B1 LTV1 SRM EEF1G LDHA OSTC SRPK1 NSDHL VAPA DHX57 CDH11 CUL2 CGGBP1 RRP12 MYO1D CTTN MRPS34 SNRPF PGK1 RPS25 RLF PTDSS1 PCMT1 ATP5PB ERGIC3 CDKN2AIP NOP16 TOLLIP MAGT1 STT3A NIPSNAP1 SMARCA4 GET4 CAP1 HACL2 NCAPD2 ATP6V1A SOD1 RPL23A PSMB3 SLC35B2 BNIP3 EXOC4 PGAM1 EEF1D REPIN1 COPS4 VASP UGP2 IQGAP1 UAP1 FAM32A PKP1 THRAP3 BAG2 TWF2 RPL31 NUP93 MYBBP1A PSMA1 RPL7A HNRNPH2 DKC1 MRPS31 PXN LUC7L NOP14 EDIL3 GSTP1 NAT10 PSMA5 YWHAB TUBA1B H1-0 NSUN2 PARK7 MPG SF3B6 IPO5 NUP155 PAIP1 POLR1E ATAD3A YBX1 SPAG9 RPS28 HSPA5 MCM2 PRDX1 TOP1 PLEC STIP1 AP3S1 RIOK2 VKORC1L1 LRPPRC CCNY SF1 SRP54 ERCC3 GALK1 RPL35 EIF4A1 PARD3 EIF4H PRPF40A CTSD SFXN3 HADHA CFL2 PSMD4 IDH3B HSD17B12 NDUFA7 LASP1 AHNAK DECR1 SNX17 FDPS TPM4 TFRC DNAJB11 GNB1 NCKAP1 RAB1B DSG2 RPL21 GRN TIMP4 SRP72 STAU2 SEC13 MYDGF APEX1 EIF2S1 PSMA3 SAMHD1 PRPS1 GALNT2 RPL18 ABCF3 NACA TRIM32 ZFR HM13 RPS15A DHX9 ARF5 NCLN SLCO4A1 FGF2 CNP LACTB AIP HSPE1 CKAP5 EFHD2 MKRN2 PRPSAP1 FUS TMF1 NEMF ZC3H8 CYFIP2 NDUFS7 SERPINB6 PFKL CCDC50 CCT3 IPO7 SRSF3 RRP1 CSNK2A2 CLTCL1 PHB1 ATP5F1B RARS1 GPD2 SSB PRDX4 MRTO4 RPL17 MYH10 CAPZA2 COL1A1 FHL2 DDX5 SLC20A1 TNPO1 ARPC3 SRP14 AHSA1 CC2D1A NOA1 RPS15 TRMT1 DDX21 CHERP COPZ1 FBL HP1BP3 RAB32 DNAJC8 NFXL1 NTPCR HSP90AA1 FLNC GSK3B NONO FASN MTREX ATP5F1A HK1 IKBIP MANF RPL13 TM9SF3 FASTKD4 NDUFA9 HNRNPUL1 RFC4 NOP9 MON2 RAN CLTC SDHA LMO7 LMAN2 DPP4 RPS3 ARPC2 AP1M1 HSP90B1 EIF3M ECPAS SNRPB2 MATR3 CHID1 AHCY DDX24 MRM3 CACYBP TOE1 GTPBP10 GTF3C2 SLC4A7 DMD VKORC1 RPS29 LARP4 FAU SCYL1 SSR1 MRPL16 NIP7 HELZ TOMM70 TCP1 FKBP8 NIT2 HEXIM1 USP22 PHF6 ACO1 UACA TRAFD1 LMNA MYH14 SLC3A2 SNRPE ILK MGST1 CYRIB ERLIN2 RPL38 POLR2B TSLIG1 RPL26 DPM1 TUBB6 ORC5 KPNA2 ZGPAT INF2 MMS19 EEF1B2 RBM10 EXOSC1 SDAD1 VPS16 CAPZA1 MYL6B SLC25A3 KRI1 S100A6 POLR1C SF3B1 MAP4 GOLT1B TFB1M REEP4 DTD1 CCT5 GTF3C1 CBR1 HSP90AB1 EIF2B2 MYH9 ARPC1B PPP1CA ATIC CPSF1 EIF3G ARL6IP5 ARMCX3 RPL18A TCERG1 ZC3HAV1 SEC62 EZR VCP SPTBN1 RUFY1 POLR2E PTGES3 DLD PKP3 PPP1CB DNAJC9 SSR3 PCNA OSBPL6 MRPS26 TRIM23 PLIN3 TRMT10C RPL8 IFIT5 OPA1 SLC1A5 CLPTM1L EXOSC8 XRCC6 SUB1 FUBP3 EFTUD2 BZW1 PLAT SLIRP TAGLN2 SDCBP ZNF787 SLC16A1 MRPS25 PDIA6 KRT2 LACTB2 H4C1 FIP1L1 JAGN1 ANXA1 GANAB NUDC RCC1 GAPDH TJP1 ABHD10 HLA-A LTA4H RPL29 PGAM5 SNRNP70 PDAP1 RPL34 RPL11 GNAS PRDX6 MSI2 CLIC1 PHF5A MYO1E RTRAF WBP11 CMSS1 MYO5C DNM2 SKIC3 KPNA3 PSMD12
Column: mmc4.xlsx-PC_3-Unnamed_3

Paper: PMC9931527 (part 2 of 2)
